Gene lists read by software from the paper's tables and supplementary files (Rummagene). Names were converted to human gene symbols, whatever the organism studied; row order is not kept.

Genes (612): MT-CYB, SOX11, COXFA4, S100A6, FRZB, GYPC, ESRP1, RBP1, MSX1, SCUBE2, LITAF, FOXN3, BEX3, RRM1, RPS8, GAS1, FADS1, CD63, KCMF1, RHBDL3, ITGB5, USO1, RCC2, CAMTA1, DUSP23, ARK2C, PRSS8, CCDC167, TRAPPC6A, TOMM7, PSMB6, MYO10, EPCAM, TUBA4A, PODXL, PFN1, MACROH2A1, DCTN3, SAE1, KDM5B, ABRACL, ITM2B, FKBP8, TPM1, ARL4A, SMARCE1, MAPK12, RAB25, PYCARD, HOXB2, SLC2A1, REX1BD, DPYSL3, GJA1, RPS29, NR2F1, PABPC1, RCN1, FLT1, RRBP1, DCUN1D5, MT-ND4, FBN2, TCF25, DNAJC15, ANXA3, IFITM2, VIM, PAX6, EIF3J, RPL35, TERF1, NPC2, HMGA2, DRAXIN, ZNF503, DNAJC9, PFDN4, CYP2S1, GCHFR, HK1, BRD7, HLA-A, RPS21, KCNQ2, RPL39L, MT-CO3, PPIB, SFRP1, NDUFAF8, MSI2, SEMA6A, PAWR, TPST2, TALDO1, CST3, PRDX5, TUBB2B, RPS27, SRGAP3, PERP, H3-3A, THY1, CLSPN, FZD10, NDUFB4, PIH1D1, GCA, ZNF428, TAX1BP1, KPNB1, LAPTM4A, POU5F1B, ZFAND6, DNAJB6, IGF2BP1, CHCHD2, USP9X, RBPMS2, CETN2, SLBP, IGF2BP3, TSTD1, DAAM1, FGF2, PGK1, MACROH2A2, GPC4, RPL38, MDN1, HNRNPR, CYB5B, CD2AP, PRKCI, IFITM3, DIAPH2, ACAT2, C1GALT1, SPSB4, SF1, BAALC, EIF2AK2, NR2F2, NFE2L3, UBE2R2, MMAB, UHRF1, BST2, RPL22L1, HOXA3, TMEM97, NPPC, METRN, GPR176, H3-3B, HSPA4, FRMD4B, SLC3A2, WDR1, NIN, TSPAN18, RDX, ACTB, BTG1, AK4, RPL34, PAPSS1, HOXB9, H1-5, RPL41, MEST, TOMM40, RPL37, MT-ND4L, NENF, TLE5, CD24, SINHCAF, H2AJ, ACTN1, RARRES2, NME1, S100A10, PTGR3, RFX4, CEBPZ, HLA-C, ZIC2, SPINT2, HES6, HOXB4, RPS28, L1TD1, CBR1, IRX5, OLFM2, TMEM256, PALLD, RELN, RPL6, SPART, COX5B, FEN1, TMSB15A, IGF2, MYL12A, PCDH8, HOXB8, SMIM14, NEFL, CLU, MTHFD2, TMEM59, PAX3, ATP2B1, PBK, TUBA1A, WFDC2, COL3A1, MARCKSL1, CXADR, POMP, ZFP36L1, IER2, HNRNPA1, NCAM1, SPATC1L, COTL1, TGIF1, HMGN2, DMKN, KHSRP, NTRK2, SH3BGRL3, PHC2, PAK2, ADCY2, RABAC1, MTA3, RABGAP1L, SNAPC1, PLAGL1, CLDN10, DPYSL2, FOXH1, POU3F3, PRKDC, APOC1, KRT18, NLGN4X, FXYD5, DUSP6, CRMP1, ASMTL, GCC2, WASF3, PTPMT1, EIF4A2, RPS15A, PRDX1, LGALS1, ASCL1, CLDN7, PGAM1, CTXN1, CDK4, UBE2S, TMEM47, HSD17B4, CKB, ID3, BEX2, ZFP42, TNFRSF12A, LDHB, TTC3, CLDN6, SHC1, TTYH1, SLC25A5, TRMT112, BORCS7, PCM1, NOP56, HNRNPU, CLIC1, IDI1, CHMP2B, HOXB3, SFRP2, SMARCD1, UGP2, SQLE, ZFHX3, RPL21, VSNL1, HSPB1, MEIS2, PDLIM1, LAPTM4B, NECTIN2, PRTG, AASS, RAC1, FBXO2, CDH3, TMEM123, NDUFAF7, CAMK2N1, MFGE8, TRIR, CHMP3, MDK, COX7C, MT-CO2, ID4, MYC, SCG5, RPL37A, HP1BP3, DPYSL4, MDH1, PLXNA2, MAZ, SLC7A8, SLC25A39, TSPO, SOX3, CYCS, PHPT1, NUP62, HRAS, TSHZ1, CTSV, AP1M2, MRPL1, LSR, VDAC2, CAPG, OAZ2, RPS19, APOE, APELA, PSIP1, SOCS1, LIMCH1, PAK1, DPPA4, RRAS2, HDAC2, KRTCAP3, PTTG1, NLN, FBLN1, PPM1B, TCEAL8, SNRNP25, ARHGDIA, NPM3, GAL, NRIP1, MOB4, TXN, HMGA1, CENPF, H4C3, NANOG, TMPO, CRABP2, FTL, CAPZB, ZBTB16, PEG10, TSPAN3, DTYMK, POU3F2, COL4A2, SLC39A10, ADH5, GFPT2, FZD3, UCHL1, RBPMS, SLC25A4, ATP5IF1, SNRPN, POU5F1, CENPV, LRIG1, NONO, NETO2, JADE1, PAIP2, DPY30, BOC, EIF2AK4, CTSC, SF3B6, TMEM141, SLC38A2, EVL, KIF21A, NAA38, MKI67, TPM2, MAP1B, MGST1, APRT, VASH2, FAM162A, GSTO1, ARPC1B, SPINT1, SUMO1, SLC16A1, ODC1, RAB34, SUPT16H, FRAT2, FTH1, MYL12B, LBR, SOX2, POLE3, CCND1, HNRNPM, HES5, JMJD1C, RPA3, TMEM50A, MT-CO1, EPB41, GINS2, NAV1, DNMT3B, RPL13A, CCN2, TKT, NQO2, FABP5, PMEL, RAB3B, TXNIP, BRD9, RAB13, RPS15, COL5A2, ZSCAN10, NTS, SEPHS1, MYL9, RPL36, OCIAD2, RBM3, PLS3, NES, ARL4C, GPC3, PTCH1, SELENOW, LAMP5, ANP32B, CYBA, CD99, HMGN5, PSMD7, IFT22, APP, HES4, PDHB, NME3, PRDX6, S100A13, SERPINB9, CNIH4, VASP, ETV4, RGMA, FKBP1B, ECH1, SLC1A2, ARL2, HOXC6, DSG2, PHC1, COL2A1, CDH2, TMSB4X, PTN, TKTL1, FGFRL1, SLC7A3, PMAIP1, RPL31, MYL6, PLPP2, COMMD4, SERPINH1, HOOK1, BLVRB, GLI3, CIRBP, CCN1, LDHA, WWC2, ATAD2, CRB2, NDUFS5, NRG1, FLVCR1, GSTP1, TUBA1C, KRT19, METTL5, PXMP2, PPA1, RBMS1, CHLSN, DTX4, DCP2, ZFHX4, SAP18, TDRP, HTATIP2, EIF4G2, TYMS, CALD1, CDH1, CRIPTO, TCF7L1, CD9, SCG3, PTBP3, BCLAF1, TCEAL2, DACH1, S100A11, FAM181A, YBX3, CNMD, USP44, ITM2A, SAC3D1, RPL39, MGST3, ZEB2, RPL36A, APEX1, HIPK2, EZH2, BCL7A, MT-ATP6, JARID2, SOX4, FXYD6, CHMP2A, VCL, POLR3G, PRXL2A, IMPDH2, RBM47, ITGB1BP1, EIF3K, VRTN, TNNI3, NBDY, DPYSL5, NDUFS8, PPP1R14B, PDCD5, ZBTB44, GALK1, ATP5F1E, TXN2, PHGDH, REXO2, EBPL, SSNA1, SSB, DSP, PDIA3, IRX3, UBE2H, FKBP4, ZIC1, PBX1, DAZAP1, MEX3A, MAL2, CYB5A, CKS2, SKIL, ZMIZ1, SLC2A3, KRT8, MARCKS, IGDCC3, ITM2C, PCBP4, RMI2, CNTFR, RANBP1, ZMYM2, ZEB1, TNNT1, PLAAT3, HNRNPDL, EPHA1, NICOL1, LIN28A, PLA2G12A, MSI1
Column: Table_5.XLSX-Table_S5-p_val
Caption: Click here for additional data file

Genes (612): ATP2B1, EIF3K, MAP1B, LIMCH1, LDHB, CD9, CENPF, RPS2, NICOL1, OCIAD2, SF3B6, SCG3, UQCRH, ARL4A, DCXR, IRX2, APLP1, GJA1, PHC1, HIPK2, ID3, PCM1, FRAT2, CD63, FXYD5, ZKSCAN1, POLR3G, CRB2, SLC2A3, ZNF428, KRT18, HLA-C, RARRES2, EPHA1, RPLP0, YWHAH, NLGN4X, SLC39A6, HSPB1, NTS, SCG5, MDH1, FAM89B, IFT22, BCL7A, CHMP2B, PBK, OLFM2, CD24, JARID2, SELENOW, DTYMK, ACTB, SLC25A39, ZEB1, MARVELD3, CCNI, MYL6, HMGN2, RNF181, RPL37, COTL1, DSP, PDHB, NRIP1, SKAP2, NONO, CDCA7L, KRT8, ARPC2, RHOBTB3, HES4, SLC25A5, KRTCAP3, RPL29, MYC, CLDN7, ANXA2, TIMM13, ZNRD2, ITM2B, TSLIG3A, HSPA5, NRG1, RABAC1, MRPL16, USP44, TUBA4A, RAB34, LAMP5, ITM2C, IRX5, TMSB4X, AK4, HOXB2, NDUFV2, RPS8, PTMS, HSP90AB1, TKTL1, CKB, ZNF503, NANOG, PFDN4, IFITM3, MFGE8, MSX1, FTH1, RPL22L1, RPL34, PYCARD, RCN1, DIAPH2, NAV1, PDIA3, BEX2, ASRGL1, TPM1, MSH2, APOC1, SFRP2, FZD3, RPL39, LIN28A, TMEM205, VAMP8, PRDX1, PFN1, FADS1, CTSV, DTX4, COX7B, PAK1, MACROH2A1, CYBA, NCAM1, GAL, SCGB3A2, RPL13A, CHMP3, RPS4Y1, CBR1, HSP90B1, TKT, FKBP4, TYMS, APP, ZFP36L1, H1-5, MSI1, IDH2, SS18L2, TBCA, TMEM47, RPS19, PSMB1, COX7C, DPYSL4, CST3, DAAM1, MKI67, CCN2, VIM, RFX4, SLC7A8, RPS15A, CETN2, IFITM2, C12orf57, BOC, FKBP1B, PRTG, TUBA1C, PARP1, PRDX6, RHBDL3, DCUN1D5, PLA2G12A, DNAJC9, SUB1, POLE3, TUBB2A, DPYSL5, PPA1, RBPMS2, DUT, CCND1, RPS16, TAX1BP1, H3-3B, OAZ1, PSMB4, MT-CO1, CHLSN, NTRK2, FZD10, DSG2, PAX6, MYL9, GLI3, COL4A2, COXFA4, EBPL, HMGN5, ID2, JADE1, SRGAP3, RPS27, SLC1A2, PTGR3, MT-ND4, MGST1, ARL4C, MDK, VRTN, AP1M2, YBX3, NEFL, POU5F1B, FAM181A, SLC39A14, RAB13, TCAF1, ZSCAN10, MACROH2A2, TXN2, HOXB4, RPL39L, MT-CO3, S100A10, HLA-A, SPINT2, PAIP2, UBE2S, MYL12A, TMEM97, BAALC, HES5, RPL21, NIN, HMGB3, HOXB9, DACH1, GYPC, MYL12B, COX5B, IRX3, RPS29, CEBPZ, NDUFS5, BRD7, NQO2, SLC7A3, RPS15, EZR, NFE2L3, PRKCI, MARCKS, KRT19, TTC3, TUBA1A, OAZ2, TXNIP, CHD7, ITM2A, APRT, TSTD1, MRPS34, USP9X, RBPJ, PGAM1, MEX3A, PLPP2, TTYH1, PTTG1, CALR, JMJD1C, RPL32, UBE2R2, PPIB, CRABP2, SSB, TMEM106C, CYP2S1, DNAJC15, MMAB, ATP6V1G1, SFRP1, APOE, BEX3, DAZAP1, PSIP1, PDLIM1, CXADR, RPL31, ETV4, PODXL, TNNI3, GPC4, S100A11, EEF1E1, MAPK12, TMEM167A, SPINT1, PAX3, TPM2, PBX1, TNFRSF12A, ITGB5, THY1, COL3A1, DMKN, HNRNPA1, SOX3, SUMO1, MAL2, POU3F2, RPL36, FTL, CYB5A, TERF1, CRIPTO, RRAS2, SOX4, VASH2, LRIG1, PHPT1, REXO2, RPS21, ZIC1, TCF7L1, H3-3A, RAC1, SAE1, NLN, ACAA2, COA4, SCUBE2, HNRNPR, TMEM256, RELN, PCBP4, SEPHS1, MEIS2, ZEB2, MT-ND6, ARMCX2, CDC123, FGFRL1, PSMD7, MARCKSL1, RBP1, HSD17B4, RBM3, HSPD1, CTXN1, RAB3B, PRXL2A, RPL41, PTCH1, USO1, ESRP1, SINHCAF, TMSB15A, NDUFB4, QKI, HDAC2, TMEM123, PLAAT3, SAP18, ECH1, LAPTM4A, TGIF1, SPATS2L, SH3BGRL3, PEG10, TMEM50A, RTRAF, FGFR3, MTA3, IGF2, C1QBP, PTMA, RPL38, FXYD6, GAS1, VCL, KCNQ2, PLXNA2, TPST2, CDH2, PMEL, TSPAN18, METTL5, SLC3A2, MT-CO2, L1TD1, GSTP1, SQLE, PSMA3, METRN, EPCAM, GABRB3, EPB41, KLHL7, NOSIP, CCDC167, HOXA3, CENPV, PTN, GPC3, HMGA2, IER2, PPP1R14B, RBPMS, CIBAR1, REEP5, CDH1, HTATIP2, CMAS, SLC2A1, HNRNPDL, C14orf119, POMP, TLE4, ZFP42, KDM5B, NSD2, DUSP6, DNAJB6, PABPC1, FRZB, FBN2, SLC38A2, SEMA6A, CLIC1, FBXO2, FOXH1, PCDH8, CD99, RGMA, VSNL1, PAWR, FGFBP3, WFDC2, CLDN6, WASF3, NR2F2, ZMIZ1, RPA3, DYNLT2B, TXN, FBLN1, SSBP1, RPL36A, RPL37A, SLC39A10, CAPZB, ANP32B, ID4, BEX1, RPL26, HP1BP3, MEST, ZIC2, TRIR, MAZ, TCEAL8, DNMT3B, RPL6, SLIRP, RBM47, DUSP23, NAA38, CLDN10, TOMM7, NPPC, SKIL, PMAIP1, RRM1, MRPL51, HK1, TXNDC17, PSMB6, PSMA7, TLE5, TALDO1, NQO1, NAP1L1, CLU, S100A13, ID1, PLAGL1, ASCL1, MIF, MT-ATP6, PRKDC, MT-CYB, DPYSL3, DRAXIN, SLC16A1, CAMK2N1, PGK1, ELOC, DPY30, CYCS, HES6, PHC2, TRMT112, FAM162A, AKIRIN1, ADH5, ATP5IF1, CADM1, DDT, LSR, EIF2AK4, IGDCC3, SERPINH1, ATAD2, MGST3, EVL, PSMD1, COL5A2, HOXC6, NR2F6, KHSRP, NPM3, RDX, HNRNPH1, PRDX5, RPL17, PALLD, SNRPN, HOXB8, ZFHX4, USP3, HOXB3, UHRF1, GAMT, MDN1, SPART, LAPTM4B, POU5F1, ODC1, DCTN3, RRBP1, LBR, BORCS7, ZFHX3, CRMP1, NETO2, POU3F3, BTG1, TSPAN3, SOCS1, HSPA4, EZH2, WDR1, HMGA1, UGP2, NES, TMPO, CEP290, ITGB1, VASP, ERCC1, CNTFR, SHC1, DPPA4, SSNA1, FRMD4B, H2AJ, PIH1D1, GPR176, NDUFB10, LITAF, ACTN1, ZBTB16, SOX11, UCHL1, TSHZ1, NENF, MCM5, CHCHD2, SPATC1L, MZT2B, NME3, TCEAL2, COL2A1, CALD1, ZBTB44, BIRC5, NR2F1, DCAF13, CD2AP, FZD7, ZFAND6, CNMD, TMEM59, RALA, ABRACL, CIRBP, PERP, GCC2, CTSC, LDHA, FZD2, METTL26, TNNT1, MSI2, RCC2
Column: Table_4.XLSX-Table_S4-p_val
Caption: Click here for additional data file

Genes (18): ID1, APELA, HSPA8, DDIT4, BST2, HNRNPM, HSPA5, MFGE8, HMGN2, PTMS, SEPHS1, HNRNPDL, PMAIP1, SLIRP, ODC1, DNMT3B, FABP5, JPT1
Column: Table_3.XLSX-Table_S3-p_val
Caption: Click here for additional data file

Genes (26): USP9X, VIM, IER2, MT1X, SOX2, SOX4, SEPHS1, L1TD1, APELA, FGF2, NFE2L3, ID1, HMGN2, SFRP2, PLAAT3, AK4, ODC1, HSPA8, THY1, SERPINB9, ID3, DUSP6, NPTX1, GJA1, KRT18, IRX2
Column: Table_2.XLSX-Table_S2-p_val
Caption: Click here for additional data file

Paper: PMC10311021
